Paper: PMC7246728
Gene lists read by software from the paper's tables and supplementary files (Rummagene). Names were converted to human gene symbols, whatever the organism studied; row order is not kept.

Column: ijms-21-03061.nxml--Names
Caption: We refined Model 1 by adding a set of biochemical reactions (**Table 2**)  Initial values of the reactions, kinetic parameters and components in Model 2LPSTLR4TIRAPMyD88IRAK1IRAK4TRAF6
Genes (6): IRAK1, IRAK4, IRF6, TIRAP, TLR4, TRAF6
